Paper: PMC9082359
Gene lists read by software from the paper's tables and supplementary files (Rummagene). Names were converted to human gene symbols, whatever the organism studied; row order is not kept.

Column: Table_1.xlsx-Supplementary_Table_4-7_gene_panel
Caption: two series, 192 cases (QPCS n=114; PanCuRx n=78) were evaluable ( Table 1 and **Supplementary Table 1**)  Click here for additional data file
Genes (7): ATM, BRCA1, BRCA2, CDKN2A, CHEK2, PALB2, TP53

Column: Table_1.xlsx-Supplementary_Table_4-20_gene_panel
Caption: two series, 192 cases (QPCS n=114; PanCuRx n=78) were evaluable ( Table 1 and **Supplementary Table 1**)  Click here for additional data file
Genes (20): APC, ATM, BMPR1A, BRCA1, BRCA2, CDKN2A, EPCAM, MEN1, MLH1, MSH2, MSH6, NF1, PALB2, PMS2, SMAD4, STK11, TP53, TSC1, TSC2, VHL

Column: Table_1.xlsx-Supplementary_Table_4-30_gene_panel
Caption: two series, 192 cases (QPCS n=114; PanCuRx n=78) were evaluable ( Table 1 and **Supplementary Table 1**)  Click here for additional data file
Genes (30): APC, ATM, BAP1, BARD1, BMPR1A, BRCA1, BRCA2, BRIP1, CDH1, CDK4, CDKN2A, CHEK2, EPCAM, GREM1, MITF, MLH1, MSH2, MSH6, MUTYH, NBN, PALB2, PMS2, POLD1, POLE, PTEN, RAD51C, RAD51D, SMAD4, STK11, TP53

Column: Table_1.xlsx-Supplementary_Table_4-52_gene_panel_24
Caption: two series, 192 cases (QPCS n=114; PanCuRx n=78) were evaluable ( Table 1 and **Supplementary Table 1**)  Click here for additional data file
Genes (51): AKAP12, AKR7A3, APC, ARID1A, ATM, BCL2L10, BMPR1A, BRCA1, BRCA2, CASP10, CDH1, CDKN2A, CFTR, CHEK2, CTHRC1, CTNNA1, FAT4, FHIT, FOXF1, GAB2, GREM1, HSPA5, IDH1, IDH2, ITIH2, MAP3K6, MCCC1, MLH1, MSH2, MSH3, MSH6, MSR1, MUTYH, PALB2, PMS1, PMS2, PRR5, PRSS1, PSCA, PTEN, PXN, SCARF2, SCG5, SDHB, SDHC, SDHD, SLC22A4, SMAD4, SPINK1, STK11, TP53

Column: Table_1.xlsx-Supplementary_Table_4-86_gene_panel
Caption: two series, 192 cases (QPCS n=114; PanCuRx n=78) were evaluable ( Table 1 and **Supplementary Table 1**)  Click here for additional data file
Genes (85): AIP, ALK, APC, ATM, AXIN2, BAP1, BARD1, BLM, BMPR1A, BRCA1, BRCA2, BRIP1, CASR, CDC73, CDH1, CDK4, CDKN1B, CDKN1C, CDKN2A, CEBPA, CHEK2, CTNNA1, DICER1, DIS3L2, EGFR, EPCAM, FANCC, FH, FLCN, GATA2, GPC3, GREM1, HOXB13, HRAS, KIT, MAX, MEN1, MET, MITF, MLH1, MSH2, MSH3, MSH6, MUTYH, NBN, NF1, NF2, NTHL1, PALB2, PALLD, PDGFRA, PHOX2B, PMS2, POLD1, POLE, POT1, PRKAR1A, PTCH1, PTEN, RAD50, RAD51C, RAD51D, RB1, RECQL4, RET, RUNX1, SDHA, SDHAF2, SDHB, SDHC, SDHD, SMAD4, SMARCA4, SMARCB1, SMARCE1, STK11, SUFU, TERT, TMEM127, TP53, TSC1, TSC2, VHL, WRN, WT1

Column: Table_1.xlsx-Supplementary_Table_4-710_gene_panel_13_25
Caption: two series, 192 cases (QPCS n=114; PanCuRx n=78) were evaluable ( Table 1 and **Supplementary Table 1**)  Click here for additional data file
Genes (97): AATF, ABCB11, ABL1, ACSL3, AGAP1, AHR, AKT1, ALDH2, ALKBH1, ALKBH2, ALKBH3, ANKLE1, AP1B1, AP2B1, AP3B2, APC, APEX1, APEX2, APLF, APTX, AR, AREG, ARHGAP26, ARHGEF12, ARID1A, ARID2, ARIH1, ASF1A, ASTE1, ASXL1, ATF2, ATM, ATMIN, ATP1A1, ATP2B3, ATR, ATRIP, ATRX, ATXN3, AURKA, AXIN1, AXIN2, BABAM1, BABAM2, BAP1, BARD1, BAX, BAZ1B, BCCIP, BCL10, BCL11B, BCL7A, BCOR, BLM, BMPR1A, BRAP, BRCA1, BRCA2, BRD3, BRIP1, BTG1, BTG2, BUB1, BUB1B, CALR, CAMTA1, CAND1, CARS1, CASP3, CASP8, CAV1, CBFA2T3, CCDC6, CCNA1, CCNA2, CCNB1, CCNB1IP1, CCND1, CCNE1, CCNH, CCNO, CD79A, CDC14B, CDC25A, CDC25B, CDC25C, CDC45, CDC6, CDC73, CDH1, CDH11, CDH13, CDK1, EMSY, FAAP100, FAAP24, KNL1

Column: Table_1.xlsx-Supplementary_Table_4-Unnamed_9
Caption: two series, 192 cases (QPCS n=114; PanCuRx n=78) were evaluable ( Table 1 and **Supplementary Table 1**)  Click here for additional data file
Genes (102): CDK12, CDK2, CDK4, CDK6, CDK7, CDKN1B, CDKN2A, CDKN2C, CDKN2D, CDS2, CEBPA, CEBPG, CEP164, CETN2, CFTR, CHAF1A, CHAF1B, CHD1L, CHD4, CHEK1, CHEK2, CHIC2, CHRNA4, CIB1, CIC, CIITA, CINP, CLP1, CLSPN, CLTCL1, CNOT3, CNTLN, CNTRL, COL1A1, COL7A1, CPA1, CRB2, CREB1, CREB3L1, CREBBP, CRY1, CRY2, CSNK1D, CSNK1E, CSTF1, CSTF2, CTBP1, CTCFL, CTRC, CUL4A, CUL4B, CYLD, CYP19A1, CYP1A1, DAPK1, DAXX, DBF4, DCLRE1A, DCLRE1B, DCLRE1C, DDB1, DDB2, DDR1, DDX1, DDX19B, DDX5, DHX9, DICER1, DIS3L2, DKC1, DMC1, DNA2, DNM2, DOCK8, DOT1L, DTL, DUSP3, DYRK2, E2F1, E2F2, E2F4, E2F6, EBF1, ECEL1, EEPD1, EGFR, EIF4A2, EIF4EBP1, ELANE, EME1, EME2, EP300, EPC2, EPCAM, ERBB2, ERCC1, ERCC2, ERCC3, ERCC4, ERCC5, ERCC6, NELFB

Column: Table_1.xlsx-Supplementary_Table_4-Unnamed_10
Caption: two series, 192 cases (QPCS n=114; PanCuRx n=78) were evaluable ( Table 1 and **Supplementary Table 1**)  Click here for additional data file
Genes (102): ABRAXAS1, ERCC8, ESCO1, ESCO2, ESR1, ETS1, ETS2, ETV7, EXO1, EXT1, EXT2, EYA1, EYA2, EYA3, EYA4, FAH, FAN1, FANCA, FANCB, FANCC, FANCD2, FANCE, FANCF, FANCG, FANCI, FANCL, FANCM, FAS, FBH1, FBXO11, FBXO6, FBXW7, FEN1, FGF10, FGFR2, FH, FHIT, FHL2, FLCN, FOS, FOXM1, FOXO3, FOXP1, FTO, FUBP1, FZR1, GADD45A, GADD45G, GATA1, GATA3, GBA1, GEN1, GJB2, GPC3, GSTCD, GSTP1, GTF2H1, GTF2H2C, GTF2H3, GTF2H4, GTF2H5, H2AX, HDAC1, HDAC2, HERPUD1, HFE, HIC1, HINFP, HMBS, HMG20B, HMGB1, HMGB2, HNF1A, HOOK3, HOXA11, HOXA9, HSP90AB1, HSPA5, HUS1, ID4, IFI16, IFNB1, IGF1, IGHMBP2, IKBKG, IKZF1, IL2, INO80, INTS3, IRS1, ITGA6, ITIH2, ITK, JAK1, JAK2, JMY, JUN, KAT2B, KAT5, KAT6B, KCNH6, TENT5C

Column: Table_1.xlsx-Supplementary_Table_4-Unnamed_11
Caption: two series, 192 cases (QPCS n=114; PanCuRx n=78) were evaluable ( Table 1 and **Supplementary Table 1**)  Click here for additional data file
Genes (100): KDM5A, KDM5C, KDM6A, KDSR, KIF22, KIN, KLF6, KLK3, KPNA2, KRAS, KRT5, LIG1, LIG3, LIG4, LMO4, LMO7, LRIG3, LTB, MAP2K4, MAP3K1, MAX, MBD2, MBD3, MBD4, MC1R, MCPH1, MDC1, MDM2, MDM4, MED17, MED21, MEN1, MGMT, MLH1, MLH3, MMS19, MN1, MNAT1, MNX1, MORF4L1, MORF4L2, MPG, MRE11, MSH2, MSH3, MSH4, MSH5, MSH6, MTAP, MUS81, MUTYH, MYC, MYH11, NABP1, NABP2, NBN, NBR1, NCOA2, NCOA3, NCOA6, NDRG1, NEIL1, NEIL2, NEIL3, NEK1, NEK11, NF1, NF2, NFKB1, NHEJ1, NIN, NINL, NME1, NONO, NOTCH1, NPM1, NR1H2, NR2E3, NR4A3, NSMCE1, NSMCE2, NTHL1, NUDT1, NUFIP1, NUMA1, NUP98, OGG1, OPTC, PAFAH1B2, PALB2, PARG, PARP1, PARP2, PARP3, PARP4, PATZ1, PAX5, PAX7, PBRM1, PCM1

Column: Table_1.xlsx-Supplementary_Table_4-Unnamed_12
Caption: two series, 192 cases (QPCS n=114; PanCuRx n=78) were evaluable ( Table 1 and **Supplementary Table 1**)  Click here for additional data file
Genes (102): PCNA, PDCD1LG2, PDLIM4, PER1, PGM3, PGR, PHF6, PHOX2B, PIK3R1, PLAT, PLK1, PLK3, PML, PMS1, PMS2, PNKP, POLA1, POLB, POLD1, POLD2, POLD3, POLD4, POLE, POLE2, POLG, POLG2, POLH, POLI, POLK, POLL, POLN, POLQ, POLR2A, POLR2H, POLR2K, POT1, POU2F1, POU4F1, POU4F2, PPM1D, PPP1CA, PPP2R5A, PPP2R5B, PPP2R5C, PPP2R5D, PPP2R5E, PPP4C, PRDM1, PRF1, PRKAR1A, PRKCG, PRKDC, PRMT6, PRPF19, PRSS1, PSMD3, PTCH1, PTEN, PTPRC, PTPRH, PTTG1, RAD1, RAD17, RAD18, RAD21, RAD23A, RAD23B, RAD50, RAD51, RAD51AP1, RAD51B, RAD51C, RAD51D, RAD52, RAD54B, RAD54L, RAD54L2, RAD9A, RAD9B, RALGDS, RANBP17, RASGRF1, RASSF1, RB1, RBBP4, RBBP7, RBBP8, RBL1, RBL2, RBM14, RBX1, RDM1, RECQL, RECQL4, RECQL5, RELA, REV1, REV3L, RFC1, RFC2, RFC3, RFC4

Column: Table_1.xlsx-Supplementary_Table_4-Unnamed_13
Caption: two series, 192 cases (QPCS n=114; PanCuRx n=78) were evaluable ( Table 1 and **Supplementary Table 1**)  Click here for additional data file
Genes (100): COP1, RFC5, RFWD3, RHNO1, RHOH, RINT1, RMI2, RNF11, RNF144B, RNF168, RNF43, RNF8, RPA1, RPA2, RPA3, RPA4, RPAIN, RPL10, RPL22, RPL5, RPS27L, RPS3, RRAD, RRM2B, RTEL1, RUNX1, RUVBL2, SBDS, SDC4, SDHA, SDHAF2, SDHB, SDHC, SDHD, SERPINA1, SETD2, SETMAR, SETX, SFPQ, SH2B3, SH2D1A, SHPRH, SIRT1, SLC25A13, SLC30A9, SLC45A3, SLK, SLX1A, SLX4, SMAD3, SMAD4, SMARCA1, SMARCA2, SMARCA4, SMARCB1, SMARCD2, SMARCE1, SMC1A, SMC3, SMC5, SMC6, SMG1, SMUG1, SMURF2, SOCS1, SOD1, SP1, SPO11, SPP1, SRBD1, SRGAP3, SRY, SSRP1, STAG2, STAT1, STAT3, STAT5A, STK11, SUCLA2, SUFU, SUGT1, SUMO1, SUPT16H, SUPT6H, SUZ12, SYK, TAOK1, TAOK2, TAOK3, TAPBP, TCF3, TCF7L2, TCHP, TDG, TDP1, TELO2, TERF1, TERF2, TERF2IP, TERT

Column: Table_1.xlsx-Supplementary_Table_4-Unnamed_14
Caption: two series, 192 cases (QPCS n=114; PanCuRx n=78) were evaluable ( Table 1 and **Supplementary Table 1**)  Click here for additional data file
Genes (98): ATP23, CFAP52, TET1, TET2, TFDP1, TFDP2, TFE3, TFEB, TGFBR1, THRAP3, TMEM127, TMEM161A, TMPRSS2, TMPRSS7, TNFAIP3, TNFRSF14, TNP1, TOP1, TOP2A, TOP3A, TOPBP1, TOX3, TP53, TP53BP1, TP73, TRAF7, TREX1, TREX2, TRIM24, TRIM37, TRIM40, TRIP11, TRIP13, TSC1, TSC2, TSHR, TSPAN17, TTC13, TTC5, TTL, TUBG1, TUBGCP4, TUBGCP5, TUBGCP6, TYMS, UBA1, UBE2A, UBE2B, UBE2D1, UBE2D3, UBE2I, UBE2L3, UBE2N, UBE2V1, UBE2V2, UBE4A, UBE4B, UBR5, UCP2, UHRF1, UIMC1, UNG, UPF1, UROD, USP1, USP28, USP3, UVRAG, VCP, VEGFA, VHL, WAS, WDR33, WEE1, WIF1, WRN, WRNIP1, WT1, WWP1, WWP2, XAB2, XPA, XPC, XRCC1, XRCC2, XRCC3, XRCC4, XRCC5, XRCC6, YWHAH, YY1, ZBTB16, ZMYM2, ZNF331, ZNF350, ZNF384, ZRSR2, ZSWIM7
